Paper: PMC3644282 (part 9 of 13)
Gene lists read by software from the paper's tables and supplementary files (Rummagene). Names were converted to human gene symbols, whatever the organism studied; row order is not kept.

Column: 1471-2164-14-110-S3.xls-Contextual_Gene_Set_TCGA-GBM-THSD3
Caption: to immune systems, as the 10 most statistically significant annotations are listed in Table **3**  Additional file 3supplementary_data.xls, 3406K  Click here for file
Genes (142): ABHD17C, ADNP2, AFTPH, AMY2B, APEX2, AQP10, ARFGEF2, ARL4A, ARPP19, ART5, BPTF, C1QTNF4, C1orf198, CASR, CCDC174, CCDC63, CCL25, CCNYL1, CELA2A, CFDP1, CHCHD7, CHRND, CILK1, CLDN3, CLEC16A, COQ8A, COX7B, CPO, DDX21, DPY19L3, DPYSL2, DROSHA, EDDM3B, EMP1, ENOSF1, EXOC1, EXOC3L4, FAM50A, FHIT, FMO5, FOXB1, FOXC2, GPR149, GPR173, GRHL2, GRSF1, GTF3C3, H2BC17, HELZ, HNRNPA3, HSF5, IFT172, IKBKG, IL7, INKA1, INO80, IQCH, JRK, KIR2DS4, KIR3DL3, KLF12, KLF16, KRT6B, KRT7, LCE1D, LGALS3, LIN7C, LINGO4, LRCH3, MAP3K8, MEOX1, METTL2B, MLYCD, MND1, MPG, MRPL4, MTIF2, MTREX, MYH3, MYRF, NANOGP8, NRDE2, NUP88, OR52D1, OR8B4, PABPC3, PCTP, PDCD6, PODXL2, POP4, POU2AF1, PRAC1, PRDM14, PRDM7, PROKR1, PRR15L, PTPN14, RAD51, RAP1B, RFC4, RGL3, RNASE9, RNF26, RNF7, RPL21, SAA4, SART1, SFXN5, SLC2A2, SLC66A3, SMARCA4, SMC3, SMG8, SNRPA1, SPACA4, SSX2, STAU1, STRN4, TAL1, TASOR2, TBC1D32, TCF7L2, TEKT4, TGFBR2, TMEM40, TMEM54, TNPO2, TRAF1, TTLL5, TUBA3D, UFD1, USF2, USP49, USP53, USP54, VSIG2, YIPF3, ZBTB44, ZMYND10, ZNF267, ZNF488, ZSCAN4

Column: 1471-2164-14-110-S3.xls-Contextual_Gene_Set_TCGA-GBM-HTR1D
Caption: to immune systems, as the 10 most statistically significant annotations are listed in Table **3**  Additional file 3supplementary_data.xls, 3406K  Click here for file
Genes (134): ACBD5, ADM2, AGA, AMOTL2, AOC2, ARHGAP29, ARRB1, ART5, ASB16, ATXN7L1, B3GALT1, BCL7A, BRWD1, BTBD1, C16orf78, C1QL4, C5orf24, C8orf76, CAMK2D, CAST, CCDC88A, CDCA8, CDHR2, CELF6, CFAP161, CKS1B, CLDN15, CNGA4, COQ5, CREG1, CTTNBP2, CYP8B1, DCLRE1C, DDC, DHX57, DNMT3L, DNTT, DPY19L3, EEA1, FCHSD1, FCN2, FOXK1, FOXS1, GINM1, GLRX3, GYPB, HARS2, HBEGF, HIPK2, INTS6L, ITLN1, KCNN3, KDM1B, KRT12, LMF1, LTA, MAP2, MAP3K3, MAPK11, MED16, MED31, METTL2B, MIXL1, MRPL28, MRPL33, MRPL4, MYBPC1, NANOGP8, NDC80, NDRG1, NFE2, NTSR2, OTC, PARD3, PHF11, PIGH, PIP5K1C, PLAAT1, PPM1F, PRDM7, PRR3, PTGR1, PYGO2, RAD51, RANBP17, RAP2B, RCAN3, RDH16, REXO4, RPL21, RSF1, SCGB2A1, SCUBE1, SEC61B, SHISA2, SLC14A2, SLC25A11, SLC28A1, SORBS3, SPTAN1, SS18L2, SSH1, STN1, TACO1, TAF1C, TCF4, TFAP2C, TFF1, THEM6, TMEM131, TMPRSS3, TMX2, TNR, TOR1A, TRIM33, TSPAN9, TTLL6, TULP2, UBE2D2, UBXN8, USP49, VBP1, VPS11, VPS4B, WDFY4, WNT7A, ZBTB46, ZFAND2A, ZNF254, ZNF414, ZNF519, ZNF566, ZNF594, ZNF746

Column: 1471-2164-14-110-S3.xls-Contextual_Gene_Set_TCGA-GBM-PKP1
Caption: to immune systems, as the 10 most statistically significant annotations are listed in Table **3**  Additional file 3supplementary_data.xls, 3406K  Click here for file
Genes (125): AADAC, ACAT1, ACP1, AGO2, AK3, AKIP1, ALG10, ANKRD44, ANKS3, ARPC1A, ARRDC4, ARVCF, ATXN2L, AVPR1A, AXL, B3GNT3, BAG5, BPTF, C1orf116, C4orf33, C8orf34, CDH22, CEP152, CHRND, CLPB, CSDE1, CUX1, CYP24A1, CYP2B6, DBNDD1, EFHC2, ELAVL3, FBXL3, FBXL8, FGF10, FLAD1, FOXC2, GNG12, GP1BB, GSX1, HACD4, HCN3, HELZ, HLTF, HRH1, HSD17B13, IFT56, IPMK, ISX, ITGAM, KDF1, KIAA1614, KIF13A, MBL2, MED22, MIPEP, MLLT1, MRPL12, MRPL34, MRPS30, MT2A, MUCL3, MVB12A, MYH3, NAT8, NCAPH, NCOA6, NDRG1, NLRP7, NPHP4, NUS1, OCIAD2, OPA3, OR4D5, OR4F6, OR52D1, OR7E24, OXER1, PC, PDK3, PGBD1, PKD1, PLD2, PMP22, POLR3E, PRSS8, RAB5IF, RBM12, RGPD1, RGS6, RNASE4, RPL36AL, RSBN1, S100P, SBK1, SCGN, SERAC1, SGO1, SGSM2, SH2D3A, SH3BP4, SLC12A2, SLC25A31, SNX3, SOX8, SPR, SPTAN1, SULT1A1, TMEM40, TMEM62, TMEM87B, TRAK1, UBE2T, URGCP, USP21, VSIG2, WDR13, WFDC10B, XKR8, YRDC, YY1, ZFR, ZNF676, ZNF750, ZZEF1

Column: 1471-2164-14-110-S3.xls-Contextual_Gene_Set_TCGA-GBM-TMEM52
Caption: to immune systems, as the 10 most statistically significant annotations are listed in Table **3**  Additional file 3supplementary_data.xls, 3406K  Click here for file
Genes (133): ACOT6, AIMP1, ANKRD13B, AP4S1, ARL1, ATP8B4, BEND7, BMPR1B, BNIP1, BPIFB4, C18orf54, C20orf96, CASC3, CATSPERE, CBLB, CCDC38, CCNT2, CD300E, CERS4, CIB3, CLDN4, CNIH1, COPS8, CSNK1E, CTSV, DEPDC1B, DIP2B, DIRAS3, DLGAP3, DOK2, DPPA4, DRAM1, DST, DTWD2, DZIP3, EPG5, FANCL, FBXO8, FGFR4, FOSL2, FOXP2, FRYL, FTMT, FZD1, GABRP, GALNS, GDAP1L1, GINS2, GIPC3, GPSM1, GTF2A1, H2BC17, HAPLN4, HCRT, HLTF, HMX2, IMPDH1, INO80, INTS13, ITPK1, KDM3B, KIF26A, KLC2, KRTAP13-4, LECT2, LMNB2, LPO, LY6G6F, LY6K, MAGEA4, MAPT, MDN1, MOG, MRPL15, MRPL33, MSS51, MST1R, MUC5B, MVP, MYL4, NANOGP8, NPY2R, NTSR2, ODAM, OTC, PAQR7, PCGF3, PCP2, PDE6D, PELP1, PIERCE1, PLA2G4A, PNPLA5, PRDX3, PRELID3B, PSMB10, PTPN2, PTTG2, PUS7L, PYGO2, RAB11A, RAB38, RAB3GAP1, RARRES1, RGS2, RNF26, RSF1, RSPH10B, SAA4, SLC2A2, SLC6A4, SNRNP70, SRPK1, SSH3, STARD7, STX2, TACC3, TEX12, TMPRSS3, TRAF1, TRAPPC8, TRIM25, TRIM29, UGT1A6, UGT2B10, USP53, VRK3, WFDC3, WNT8A, XPO6, ZNF407, ZNF444, ZNF619

Column: 1471-2164-14-110-S3.xls-Contextual_Gene_Set_TCGA-GBM-ADH4
Caption: to immune systems, as the 10 most statistically significant annotations are listed in Table **3**  Additional file 3supplementary_data.xls, 3406K  Click here for file
Genes (126): ADGRL1, AHR, AK3, ANAPC16, ANGPTL4, ANKLE1, ANKRD13B, ANXA3, ARB2A, ARFGAP1, ARPC3, ARTN, ATP6V1E2, B3GNT6, BBS1, BLVRB, C1orf116, CCAR1, CCL26, CCN1, CDC42EP1, CDC45, CDHR2, CDK8, CGB1, CHCHD2, CHPT1, CILP2, CLC, CLDN4, COX10, COX7B, CPA6, CSNK1E, DDX18, DNAJA2, DNTT, DRD4, EIF2B5, EIF2S3, FAM13A, FAM43A, FEM1B, FGF4, FOSL2, FXYD1, GAMT, GCN1, GCSAML, GDF6, GNAO1, GNG10, HBM, HLCS, HNF4A, IGSF6, IL17RE, INKA1, ITGA2B, JTB, KCND1, KIAA0586, KPNA2, KRTAP19-1, LMNB2, MAGEB2, MAML3, MANBAL, MAP3K19, MLLT1, MROH6, MRPL22, MRPS5, MT1B, MYO1C, NR1H3, OR52D1, OR5C1, OR7E24, OSCAR, PANX1, PCDHGC4, PCMTD1, PDCD1LG2, PELO, PEX3, PFKFB2, PNKP, PNPLA5, PSD4, RALGPS1, RDH16, RFC4, RNASE7, RRM2B, RRS1, RTF2, S100A14, SGSM2, SH2D3A, SLC17A2, SLC39A5, SLC51A, SLIT2, SMARCA4, SPAST, SPINK5, TANK, TBL1Y, TFAM, TGFB1I1, THNSL1, TIMCC, TMEM147, TOPORS, TPR, TRIB3, TRIM33, TRIM6-TRIM34, TROAP, TSPAN11, USE1, XRCC3, ZNF319, ZNF398, ZNF526

Column: 1471-2164-14-110-S3.xls-Contextual_Gene_Set_TCGA-GBM-CRB3
Caption: to immune systems, as the 10 most statistically significant annotations are listed in Table **3**  Additional file 3supplementary_data.xls, 3406K  Click here for file
Genes (122): ADCK1, ADSS1, AGBL3, ALDH6A1, AMN, AP1M2, APLP2, APOB, ATP5PB, AVPR2, BIRC6, BRSK2, C16orf78, C20orf204, C5orf15, CACTIN, CAMK2D, CATSPER1, CCAR1, CCDC33, CCL26, CDK19, CDK3, CFAP43, CHCHD7, CKMT2, CLASP1, COMMD7, CPB2, CRB3, CSNK1E, DERL2, DGCR2, DNASE2, DRAP1, DSG3, DST, DTD1, DTNA, EMC6, FAM227B, FCSK, FGFR4, FOXA1, FSHR, FYB2, GDPD3, GJC1, GPR75, GPX2, GTF2H5, HAUS6, HIPK3, HNRNPA1, HNRNPA3, IDO2, IFT22, ING2, INO80, KANK3, KCND2, KDM8, KIAA1328, KRTAP5-9, LINGO4, LY6G6C, MAGEB3, MRPL20, MSL1, MST1R, MYOF, NANOGP8, NCAPH, NPC1L1, NSRP1, P2RX7, PDE6D, PGR, PHF21B, PICK1, PLEKHB1, POLD4, POLR2E, PSG3, RAB3GAP1, RAB5IF, RACGAP1, RAD51AP1, RHOV, RNF26, RPL7L1, S1PR3, SCNN1D, SFI1, SH3BP1, SH3GL3, SHLD2, SHPRH, SIX2, SSH3, SSTR3, STOM, STRADA, TAL1, TANGO6, TCEA2, TM4SF5, TMEM43, TMEM62, TP53TG3, TSPAN17, TSPOAP1, TUBGCP6, UGT2B10, UPK3A, VPS4B, WDR53, YY1, ZBTB40, ZFP30, ZNF777, ZSCAN20

Column: 1471-2164-14-110-S3.xls-Contextual_Gene_Set_TCGA-GBM-MGC10981
Caption: to immune systems, as the 10 most statistically significant annotations are listed in Table **3**  Additional file 3supplementary_data.xls, 3406K  Click here for file
Genes (119): ACSM3, ADCK5, AGO2, APLP2, AQP10, ART4, ARVCF, AZU1, B3GNT6, BAD, BAG2, BCAR3, BEND7, BHLHE23, BNIP1, BRIP1, C18orf54, C1orf210, CACTIN, CALCR, CAPN6, CASP8AP2, CC2D1A, CCDC124, CNTD1, CYP24A1, DCLRE1C, DDAH1, DDC, DHX57, DPPA4, EEA1, EIF4ENIF1, FIGNL1, GABBR1, GLOD4, GMEB2, GNG10, GRAMD1A, HOXD1, IL15RA, INF2, KAT7, KCNA7, KCNQ2, KIF13B, LGMN, LRCH3, MAL, MAVS, MFN2, MRFAP1, MRPS5, MT3, NAT8, NDP, NDUFA7, NDUFS3, NLRP10, NLRP7, NPFFR2, NPPC, OCIAD1, OR51B5, PIGZ, PLAAT1, PLP2, PMP22, PNKP, POLR2E, PPIL2, PRC1, PTP4A1, RCAN3, RFX2, ROPN1L, RPL21, SERPINA7, SFSWAP, SHISA2, SLC18B1, SLC25A3, SMARCA4, SMIM7, SNRPD2, SRD5A3, SRGAP3, SUPT20H, SUPT6H, TAF2, TASOR2, TBC1D8B, TBXT, TEX10, TFB2M, TGFB1I1, TLE4, TMEM131, TMEM167A, TMEM184A, TNFAIP8, TOMM5, TOP1MT, TSPAN10, UBE2Q2, UNC45A, UQCRQ, URGCP, VPS52, WNT11, YY1, ZBTB21, ZNF10, ZNF141, ZNF18, ZNF208, ZNF230, ZNF296, ZNF500

Column: 1471-2164-14-110-S3.xls-Contextual_Gene_Set_TCGA-GBM-C10orf95
Caption: to immune systems, as the 10 most statistically significant annotations are listed in Table **3**  Additional file 3supplementary_data.xls, 3406K  Click here for file
Genes (117): ACOT9, ACOX3, ACSM3, ADI1, ASB8, BMAL1, BNC2, C2CD4B, C6orf58, C7, CCDC74B, CCL22, CDC5L, CDIPT, CEP76, CEP85L, CFDP1, CHPT1, CLDN4, CMBL, COMMD7, COX18, CSDE1, CSRNP1, CTNNA2, CXXC5, CYP1A2, DICER1, DLGAP5, DPH5, EEF1A2, ELK4, EP300, ERGIC1, FBXO17, FGFRL1, FLOT2, FMN2, GHRL, GPR75, HCFC1, HELQ, HEMGN, HSPBP1, IFT22, IL17RE, IL23R, IRF4, ISCA2, KCNK2, KCNK9, KDF1, LCN8, LRRC41, LRRFIP1, MACROD2, MAD2L1, MAP2, MAP2K2, MFSD12, MPZL3, MRPL30, MST1R, MTURN, MYO10, MYT1, N4BP3, NR1H3, NYX, OR2A25, OR51D1, PC, PDSS2, PGR, PHF13, PLEKHG6, POLE, PRC1, PRCC, PRKAA1, PSMB7, PSPC1, PTGDS, PTGER4, PTTG1, RAB3GAP1, RAD17, RAD51C, RDH16, RHOV, RIN3, RNASE7, RRAD, SAA4, SCGB1D2, SEZ6L, SFPQ, SIRT7, SIX5, TBL1Y, TDRD12, TERT, TFB2M, TFIP11, TMPRSS6, TRIM2, TRPM7, TTN, TUSC2, UBL4A, ULBP1, ZAR1, ZFP30, ZNF547, ZNF678, ZNF777, ZNF778

Column: 1471-2164-14-110-S3.xls-Contextual_Gene_Set_TCGA-GBM-FXYD4
Caption: to immune systems, as the 10 most statistically significant annotations are listed in Table **3**  Additional file 3supplementary_data.xls, 3406K  Click here for file
Genes (113): ADAR, ADCK1, ALMS1, ANKRD13B, ARHGEF16, ART4, ATP8B4, BCAP31, CACNA1I, CBARP, CDC123, CDC42BPG, CDK19, CELA1, CENPA, CFAP20, CHCHD7, CLK2, CMTM2, CNGA4, COL1A2, CSH1, CTSG, CXCL14, DENND1C, DERL2, DIRAS3, DMRT1, DSG3, DZIP3, EFHD2, EP300, FAH, FAM135A, FHIT, FMNL2, FOXB1, FYB2, GH2, HIPK2, IGBP1, IL23R, IQGAP1, ITGB7, KCNK4, KDM6A, KHDRBS1, KIF1C, KLHL22, KLRB1, KMT5B, KRTAP19-1, LRCH2, LUZP2, LZTS2, MAGEB2, MAPK8IP1, MARK1, MT1E, MTA1, NACA2, NAGPA, NANOS3, NCOR2, NDFIP1, NDUFA11, NEK1, NPC1L1, OCIAD1, OR10R2, OR4F6, PARD3, PCDHGB7, PCTP, PEX14, PHF13, PICK1, PLA2R1, POLE2, PRDX2, PRR3, PSMA6, RNFT2, RPL21, SEMG1, SGTA, SLC35A5, SLC39A9, SLC51A, SLFN11, SMARCD2, SMIM7, SPAG8, SSX3, STRADA, SUPT4H1, TGFBRAP1, TICRR, TIPARP, TMEM116, TMEM40, TNRC6A, TRIR, TSHZ1, TTC5, UGT2B11, UPF1, VSIG2, WASF3, WDR53, WNT7A, ZNF407, ZNF414

Column: 1471-2164-14-110-S3.xls-Contextual_Gene_Set_TCGA-GBM-CAPN13
Caption: to immune systems, as the 10 most statistically significant annotations are listed in Table **3**  Additional file 3supplementary_data.xls, 3406K  Click here for file
Genes (114): ABHD11, ADSL, ALPL, AMN, ANKRD13B, ANTKMT, AQP10, ATP6V1G2, BCL7A, BOP1, C8orf76, CDKL3, CENATAC, CHAT, CHCHD2, CITED2, CKAP5, CLEC16A, CNIH4, COA1, COQ8A, COX10, DKK4, DNAJB5, DPH3, DST, DUOXA1, EHMT2, EIF2AK2, EIF2S3, ESRRA, EXOC1, EXOC3L4, FAM120C, FEM1A, FGF23, FGF9, FOSL2, HBEGF, HCFC1, HDHD3, HELQ, HIGD2A, HOXC11, HOXD12, HYOU1, IQCN, ISX, KCNK2, KHSRP, KIF11, KLF3, KLK11, KLRC3, KMT5B, LENG8, LRRC51, MACO1, MAP2K2, MAPKAPK3, MISP, MPZL3, MRPL35, MSRB2, NLRP7, NR1H2, OR4D5, OR51E1, OR6V1, ORC1, P2RX1, PACSIN3, PCDHGB2, PDE6D, PI4KB, PIEZO1, PIK3R2, POTEB, PPFIA1, RNF151, RNF34, RNLS, RPS7, RTKN2, SCD5, SEMA4D, SH2D6, SH3GL1, SLC51A, SMPD1, SNX27, SPAST, SPATA13, SPTAN1, TAF4B, TCAP, TCERG1, TM2D2, TMEM134, TMEM158, TMEM43, TOPBP1, TYRP1, UGT2B10, USP51, VIL1, VPS37A, VSIG2, WBP1L, WDR5B, WDR76, WNT11, WNT3, XCL1

Column: 1471-2164-14-110-S3.xls-Contextual_Gene_Set_TCGA-GBM-FAM83F
Caption: to immune systems, as the 10 most statistically significant annotations are listed in Table **3**  Additional file 3supplementary_data.xls, 3406K  Click here for file
Genes (113): ABCC8, ACTRT1, AGA, AHSG, ALCAM, ATP6V1G2, BRD4, BTBD7, C19orf47, CCDC124, CD55, CHAF1B, CHERP, COX6B1, CTCFL, CTSW, DBX2, DENND1C, DROSHA, DTNA, EFS, ENPP7, ESCO2, FAM209A, FBXL3, GDF3, GINM1, GON7, GSTA5, HDAC8, HIPK2, HNRNPA1, IGF1R, IL23R, ILKAP, INTS6L, JCAD, KCNE1, KIAA0319L, KLHL36, KLK8, KLRG2, KPNA2, LCN15, LDHA, MCM10, MED16, METTL13, MLH3, MPZ, MRFAP1, MRPL1, MRPL33, MST1R, NEU4, NKX2-8, NPY2R, NR2C1, NTF3, OCIAD2, OR1G1, PASK, PCSK5, PDIK1L, PLAAT3, POGZ, PPEF1, PRLHR, PTGS1, RAB38, RAB43, RALGPS1, RBX1, RHBDL1, RNF14, RNF144A, RORC, SACK1F, SCD5, SCEL, SLC25A30, SLC34A3, SLC5A4, SLC5A9, SMARCD1, SMPDL3B, SORCS1, SOX15, STK11, STX5, SUV39H2, TAF4B, TASOR2, TGFBRAP1, TGS1, TMEM184A, TNFRSF14, TNPO2, TOPBP1, TRAK1, TRIM9, TSPAN3, TUBB8, TXNDC9, UBE2D2, USP21, VDR, VPS29, WDFY1, WFDC10B, XG, XPO6, ZBTB41

Column: 1471-2164-14-110-S3.xls-Contextual_Gene_Set_TCGA-GBM-SLC29A2
Caption: to immune systems, as the 10 most statistically significant annotations are listed in Table **3**  Additional file 3supplementary_data.xls, 3406K  Click here for file
Genes (114): ACP4, ACSM3, ADARB2, ADAT1, AHSG, AKIP1, ANKRD13B, ANKS4B, ARHGAP21, ASL, ASPM, ATG4B, BEND7, BICRAL, BRSK2, C6orf89, CBLC, CCNT2, CEBPG, CLEC16A, DCAF1, DLGAP3, DNHD1, DPPA4, DUOX1, ELAVL3, ELOF1, ESRP2, FAM204A, FBXL17, FOXK1, FTMT, G6PC1, GBP6, GCNT3, GET3, GID8, HYOU1, IDUA, KCTD12, KDELR2, KHDRBS1, LRRC75B, LSM12, LY6K, MANEA, MRPL22, MYCN, MYH3, MYO15B, NCAPD2, NLRP1, NPC1L1, NSRP1, NUDT8, OR10A7, OR10G3, OR1D5, OR52D1, OR6V1, PACRGL, PAFAH1B3, PAIP1, PELO, PJVK, PLK3, PLS3, PNPLA5, POTEB, PROKR1, PRPS2, PTH, PTK6, PTPN14, PYGO1, RACGAP1, RAX2, RHAG, RHOV, RNASEH2B, RNF144A, SCML2, SCN3A, SETD6, SFPQ, SIRT2, SKP1, SNX12, SPAG11B, SPINK5, SPO11, SSB, STOX2, STRADA, SUGP2, TADA3, TCF7L2, TDRD10, TFAP2C, TGFBR2, TMPO, TNFRSF13B, TRIP4, TSKS, TSNAX, TTC5, TUSC2, UBE2NL, UPF1, USP44, VWA5A, WFDC10B, WNK3, ZNF740

Column: 1471-2164-14-110-S3.xls-Contextual_Gene_Set_TCGA-GBM-C1orf116
Caption: to immune systems, as the 10 most statistically significant annotations are listed in Table **3**  Additional file 3supplementary_data.xls, 3406K  Click here for file
Genes (108): ADGRA1, AGR2, ALPI, ALS2CL, AMN, ATRX, ATXN2L, BAIAP2L1, BBC3, BET1L, BPNT1, BRD1, BRWD1, C18orf32, C6orf89, CATSPER1, CCAR1, CCDC88A, CD1C, CDC45, CFL1, CHPT1, CMBL, CNIH4, CRIP3, DBN1, DUT, E2F3, EFCC1, ELOVL6, EPS8L2, ERICH3, FAH, FAM184A, FLOT2, FOXD3, FTMT, GRTP1, HAUS2, HIPK2, HOXD1, IFT22, IL33, ITIH3, KCNN2, KDM3B, KHSRP, KIF13A, KLK11, KLRC3, KRTAP13-4, LMTK3, LRRC43, LTAP1, MAP3K8, MCC, MLLT1, MRPL12, MRPL18, MRPL27, MRPL34, MYO15B, NAA15, NDUFA2, NEDD4, OR4D5, PAG1, PCGF3, PEX14, PHF1, PHLDA1, PIP5K1B, PKD1L3, PLD5, PMEL, POMP, POU3F3, PSMC5, PTPRCAP, RAB23, RAD51, RAX2, RBMS1, RCHY1, RFX2, RSPO1, SAAL1, SAC3D1, SAMD10, SCAP, SDC4, SLC17A2, SLC25A21, SNRK, SSB, STK11, TEKT3, TEPSIN, TINAGL1, TLR9, TMPRSS11B, TMPRSS4, TSNARE1, UBE2F, UBE2S, USP49, VRK3, XPO6

Column: 1471-2164-14-110-S3.xls-Contextual_Gene_Set_TCGA-GBM-BARX2
Caption: to immune systems, as the 10 most statistically significant annotations are listed in Table **3**  Additional file 3supplementary_data.xls, 3406K  Click here for file
Genes (112): ANAPC16, ANKRD44, ART4, ART5, ASPSCR1, B3GALNT1, BCAP31, BIRC7, BMP5, BOP1, BPTF, BRD1, C1orf198, C2CD4B, CCNYL1, CD7, CDC42EP1, CDCA8, CRACD, CTNNA2, CTSG, DCD, DHX35, DKK2, DNAH1, EHF, EPN2, ETV5, EVI5, EXO5, FAM135A, FCRL2, FGFRL1, FOXE3, FPR1, GALNS, GNG10, GPX2, GRHL2, HCN2, HEYL, HNRNPH2, HSPB6, IFT22, IGBP1, IL15RA, IL17RB, ITPK1, IWS1, KATNAL1, KIAA0319L, KLC4, KLF12, KLHL23, KPNA2, KRT19, LRRC37B, LUZP2, MCM10, MEOX1, MNMIP1, MPZL3, MRM3, MRPL15, MRPL35, MS4A1, NIPSNAP3A, NUP210L, OR6V1, OSTF1, PDK3, PELO, PHLDA3, POLR2A, PRPF8, PTOV1, RAB43, RBP5, RERE, RFESD, RNF26, RPS27L, SAMD4B, SCML1, SEC11C, SH2B1, SLC30A7, SLC67A1, SMIM7, SMNDC1, SPACA1, SPON1, SUV39H2, SZT2, TAF15, TCAP, TIGD5, TLR4, TOMM20, TRAK1, TRAM1, TRIM52, TSNARE1, TSPAN10, UBA6, VPS36, WDR18, WNK3, WNT4, YAP1, ZNF486, ZNF74

Column: 1471-2164-14-110-S3.xls-Contextual_Gene_Set_TCGA-GBM-ANXA8L2
Caption: to immune systems, as the 10 most statistically significant annotations are listed in Table **3**  Additional file 3supplementary_data.xls, 3406K  Click here for file
Genes (106): ACSBG2, ACSM2B, ACTR2, ADSS1, AGO2, AK2, ANAPC16, ANKRD11, APLP2, ARL1, CAST, CCDC190, CD7, CDC25C, CDX2, CEP164, CHD1L, CHPT1, COMMD7, COPS8, CRTAC1, CSE1L, CSNK1G2, CTSG, CTTNBP2, CYP2S1, DICER1, DUSP9, E2F3, ECH1, EEF1A2, EIF2B3, ELK3, EXOC3L2, GPATCH1, GYPB, H2BC3, HARS2, HNRNPH2, HOOK3, IDUA, IL33, KHDRBS1, KIAA0586, KIF13B, KIR2DL4, KLHL23, KLK11, LELP1, LIPK, LRRC3B, LSM3, LYRM7, MAB21L1, MACROD1, MBIP, MOG, MRPL27, MYO10, NAP1L1, NAPRT, NDC80, NDOR1, NDST4, NFKB1, OPLAH, OR10A7, OR4F6, PAPLN, PARP10, PDILT, PITX3, PRDX6, PTGFR, RAB18, RACGAP1, RBM41, RCOR1, RHOA, RRAS2, S100A7A, SACK1B, SF3A1, SGSM2, SLC27A1, SLC4A4, SLC6A4, SLX4, SMC3, SMPD1, SSTR3, SULT1A1, TCF25, TEX10, TMCO6, TOP1MT, TOPORS, UBE2E3, UQCRQ, VIL1, WDFY1, WNT11, ZCCHC9, ZNF141, ZNF281, ZNF638

Column: 1471-2164-14-110-S3.xls-Contextual_Gene_Set_TCGA-GBM-NTS
Caption: to immune systems, as the 10 most statistically significant annotations are listed in Table **3**  Additional file 3supplementary_data.xls, 3406K  Click here for file
Genes (102): A1BG, ADAM2, ADSS1, ALDH2, ANGPT4, ANKRA2, ANKRD46, ARID5B, BBS1, BCAP31, BCKDK, BMAL1, BNC2, CASKIN1, CD59, CDCA8, CFAP418, CNOT9, CPA6, CRISPLD1, DST, DTNA, EIF2AK2, ELOA, FBXL19, FMN2, FRAS1, FXR1, GCNT3, GPR25, GYPB, HBE1, HIGD2A, HNRNPM, HSD3B1, HSPB1, HYOU1, IL13RA1, INSR, IRX6, ISX, KATNIP, KDM5B, KIDINS220, KLC2, KRT16, KRTAP13-4, KRTAP5-9, MAP2K2, MAVS, ME1, MOCS3, MPZL1, MYH14, MYT1, NAT1, NDST4, NFAM1, NHLRC2, NIN, NSRP1, NUTM1, OCIAD1, P2RY4, PANX3, PARD3, PAXIP1, PGAP1, PHF21B, PHLDA1, PKD1, PLA2G12B, POGZ, PTPN5, QNG1, RBM27, REXO4, RNF14, RPS17, RRS1, SLC36A3, SLC8B1, SNX27, SPINK7, SUGP2, SUV39H2, TCAIM, TIFA, TIGD5, TMEM71, TOR2A, TPCN1, TRAPPC9, UBE2NL, UQCRQ, UROD, VPS37A, WNT11, ZFP30, ZNF205, ZNF556, ZNF638

Column: 1471-2164-14-110-S3.xls-Contextual_Gene_Set_TCGA-GBM-C1orf186
Caption: to immune systems, as the 10 most statistically significant annotations are listed in Table **3**  Additional file 3supplementary_data.xls, 3406K  Click here for file
Genes (98): ABCC1, ANO8, B3GALNT1, B3GNT7, BOD1L2, CD109, CDC45, CELF3, CENPC, CHMP4B, CLCC1, CLDN17, COL4A5, COQ5, CREG1, CRISPLD1, CTSF, DCAKD, DNAJA1, DRAM1, DUSP15, DYNLRB2, EBAG9, EGF, EXOC3L4, EXOC5, FGFRL1, FLAD1, FUCA2, FZD1, GARNL3, GLI3, GLYCTK, GRIA2, GSTM5, H2BC3, HAPLN4, HELQ, HIPK2, IFIT5, IKZF5, IL17RB, IL37, INO80, INSL4, KIAA0586, KIF13B, KIF26A, KLK15, KRR1, LCN15, LRCH2, MED13L, MGAT5B, MYO1C, MYT1, NAB2, NARF, NCLN, NMRK2, NPC1L1, NUP50, OAZ3, OSTC, PDPK1, PPARG, PSMC5, RAB11FIP1, RALGPS2, RCAN3, RFX2, RORC, RPL38, RTKN2, RUNX1, SART1, SGTA, SLAMF1, SLC8B1, SMC3, STARD5, SUPT16H, TAF1B, TENT5C, TEX10, TGFBRAP1, TRAK1, TSLIG2, TSPAN8, TUSC2, TYR, URGCP, UTP11, VIL1, WDR62, WNT3, ZNF444, ZNF786

Column: 1471-2164-14-110-S3.xls-Contextual_Gene_Set_TCGA-GBM-ACSM3
Caption: to immune systems, as the 10 most statistically significant annotations are listed in Table **3**  Additional file 3supplementary_data.xls, 3406K  Click here for file
Genes (94): ACSM2B, ADAM19, AKR1E2, ANGPT4, ANKRD53, APOBEC1, AQP2, ARSJ, ASIC5, ASZ1, BCAM, CALML5, CAST, CCNC, CDC26, CELA3A, CFAP157, CLCN6, CLEC16A, CYP2A13, DCX, DPYSL2, DYNLRB2, EFCAB11, EIF2S3, EPAS1, ERCC2, ETF1, EXOC7, G6PC1, GATAD2B, GCSAML, GIPR, GLOD4, GPR101, GPR78, HELQ, IGFL1, IL27, ING2, ITGB7, JDP2, JRKL, KCTD19, KLK8, LGI4, LMO1, LY6G6C, MACROH2A2, MAGEA4, MAN2C1, MCAM, MFSD12, MMP23B, MPZL3, MRPS5, NDUFB7, NKX2-8, NSD3, OR4C46, PDCD2, PGLYRP2, PHF1, PLXDC1, POGZ, PTTG1, PTTG2, QSOX2, RAP1B, RNF141, RNLS, SBK1, SLC35E4, SLC39A8, SMOC1, SPSB3, STPG4, TEDC2, TMEM120A, TMEM156, TNFAIP2, TNFAIP6, TSPAN7, TUBB8, TULP2, USP49, VSIG2, ZBTB2, ZFP30, ZNF324, ZNF519, ZNF618, ZNF750, ZNHIT6

Column: 1471-2164-14-110-S3.xls-Contextual_Gene_Set_TCGA-GBM-KLK8
Caption: to immune systems, as the 10 most statistically significant annotations are listed in Table **3**  Additional file 3supplementary_data.xls, 3406K  Click here for file
Genes (98): ABL2, ACOT6, ADAMTSL2, AKIP1, ANKS3, APIP, ARHGEF12, AXL, BIVM, BRCA2, CCKAR, CD52, CDAN1, CFAP20, CRCP, CSH1, CSTA, CTXN1, DHH, DIAPH1, DNMT3L, DOK2, ENAH, EXOC5, FAM204A, FBXL8, FOXA1, FSCB, GON7, HACL2, HFE, IMPDH1, ISX, ITGB1BP1, KCND1, KCND3, KCNQ4, KHSRP, KIF2C, LRP6, LRRC59, MAGI1, MAPK10, MDGA1, MISP, MRPL15, MYBPC1, NACAD, NCOR2, NDST4, NR2F1, NSUN2, OPA3, OR51L1, OR52D1, PAX9, PDPK1, PLEKHN1, PMP22, POMP, PTGR1, PTTG1, RANBP10, RNF168, RRAD, SCRG1, SCRT2, SDC4, SDF2, SERPINB2, SHROOM3, SLC17A2, SLC25A2, SLC4A7, SLC66A3, SLX4, SNX20, SRP9, SSBP2, STARD7, STK11IP, TBC1D19, THUMPD2, TMEM106C, TMEM18, TSLIG1, TSPAN9, TTC5, VBP1, WBP1L, WDR18, WDR62, XRCC3, ZMAT1, ZNF44, ZNF461, ZNF777, ZWINT

Column: 1471-2164-14-110-S3.xls-Contextual_Gene_Set_TCGA-GBM-TJP3
Caption: to immune systems, as the 10 most statistically significant annotations are listed in Table **3**  Additional file 3supplementary_data.xls, 3406K  Click here for file
Genes (97): AANAT, ACBD5, ACOX3, ADGRB1, ADGRB2, AMTN, ANGPTL4, ARCN1, ARHGAP29, ASRGL1, ATP6V0B, B3GNT3, BLOC1S6, BPTF, C5orf15, CABS1, CCAR2, CCL26, CD7, CDH20, CGB1, CLASP2, CNOT4, COPS8, DGKB, DGKD, DNPH1, EBP, ESX1, FAH, FGF1, FOLR1, FOXH1, GIMAP8, HELQ, HFE, HLA-DQA1, HNRNPM, HPR, HSPB6, IRX6, KATNBL1, KHSRP, KRTAP12-1, LAIR2, LTC4S, MAP4K5, MBD3, MED1, MIEF1, NANOS3, NMRK2, OSMR, OXER1, PCDHGB7, PCP2, PDE6C, PGAP1, PHOSPHO2, PRAC1, PRPF8, PRSS21, PYGO1, RBL2, RCOR1, RFNG, RNF141, RORC, SGO2, SLC39A3, SMOC1, SPNS3, SPTAN1, SRPK2, SSX2, SUPT20H, TDP2, TDRD10, TESMIN, TFB2M, TKTL2, TMEM132B, TNRC6A, TRAF1, TRAFD1, TTC21A, TTN, UBE2T, UPP1, USP9X, WASF2, WDR25, WDR53, WFDC3, XG, ZNF467, ZNF784

Column: 1471-2164-14-110-S3.xls-Contextual_Gene_Set_TCGA-GBM-TYRP1
Caption: to immune systems, as the 10 most statistically significant annotations are listed in Table **3**  Additional file 3supplementary_data.xls, 3406K  Click here for file
Genes (88): ABCA5, ABITRAM, ACAA2, AFDN, AHSG, AK8, ATP13A1, ATXN2L, BSND, CAMKV, CHERP, CHMP1B, CLEC16A, COG3, CRB3, CRYBA1, CSE1L, CXXC5, DDC, DMRT2, DPH3, EEF1AKMT1, EPN2, FAH, FOXI1, FOXS1, GAREM1, GIMAP4, GINM1, GJC1, GON7, HACE1, HIGD2A, HNRNPH3, HOXB9, ICMT, IL17RE, IL33, KIF20A, KIF26A, KRR1, KRT27, KRTAP5-9, LCE1D, LCE5A, LRRTM2, MAP4K4, MAT2B, MEGF8, MORC2, MTSS1, MYOZ3, NAAA, NDUFAF6, NNT, NPY2R, NQO2, NSUN2, OR10A7, OR6V1, OXER1, PARL, PDPK1, PEX26, PUS7L, RALGPS1, RALGPS2, RFC3, RHPN1, RPL3, RTKN2, SMPDL3B, SSX2, SURF1, TEDDM1, TLE2, TMCO6, TMEM120A, TMEM128, TMEM26, TNFRSF10A, TRIM33, TSPAN11, ZBTB40, ZC3H11A, ZCWPW1, ZNF740, ZPBP2

Column: 1471-2164-14-110-S3.xls-Contextual_Gene_Set_TCGA-GBM-PCSK9
Caption: to immune systems, as the 10 most statistically significant annotations are listed in Table **3**  Additional file 3supplementary_data.xls, 3406K  Click here for file
Genes (88): ABCC8, ABHD2, ACSM2B, ADGRG3, AGO2, ANKRD12, ART5, ATAD3A, B9D2, C15orf40, CDC25C, CDC5L, CDV3, CEMIP2, COL4A5, COMT, CRACD, DEAF1, DGCR6L, DHRS2, DSCAM, ELMOD2, EVX1, FAM174C, FBLIM1, FBXL8, GDAP1L1, GIT2, GPR156, GPX2, GRID2, HDDC3, HIC2, HMX2, HPGD, IBTK, INTS2, ITIH3, KAT7, KCTD12, KLF12, KNG1, LUZP2, LY6G6C, MAGEA4, MAP3K8, MICOS13, MIEF1, MISP, MRGPRX3, MRPL50, MT1E, MT2A, NDOR1, NLRP7, NR2C1, NT5M, NUP37, ORC6, ORM2, OSTF1, PABPC5, PCED1B, PEX3, RBM43, RIF1, RYBP, SCD5, SCML1, SCYL3, SDC4, SERPINB2, SIAH2, SLC22A7, SLC9A8, SMPDL3B, SNX3, STK11, SUGP2, TAF6L, TFB2M, TIMM8A, TMEM116, UGT2B11, ZBTB2, ZDHHC11, ZNF444, ZNF519

Column: 1471-2164-14-110-S3.xls-Contextual_Gene_Set_TCGA-GBM-AMTN
Caption: to immune systems, as the 10 most statistically significant annotations are listed in Table **3**  Additional file 3supplementary_data.xls, 3406K  Click here for file
Genes (88): ACAD9, ACOT6, ACTR2, ADAM10, ADD1, AMOTL2, ANO1, AQP10, CAB39, CCNL2, CCT2, CD52, CD7, CENATAC, CIP2A, CNTROB, CPQ, CRYBA1, CXorf38, DHPS, DNA2, DUSP15, FCAMR, FOXE3, GABBR1, GCSAM, GCSAML, GDAP1L1, GNAO1, GOLGA4, GTF3C3, HIC2, HIPK2, IL33, IL6ST, KIAA0825, KLRC2, KRT23, KRT5, LRRC75B, MAFA, MAPKAP1, MDGA1, MED19, MFSD8, MLF1, MLLT1, MS4A12, MT2A, NAAA, NAP1L1, OR10V1, OR13C8, PARD3, PCDHGA7, PELO, PGAP1, PIEZO1, PIN4, PKD1L1, PNKP, PTP4A1, RBM43, RPL36AL, S100A7, SLC17A2, SLC35E4, SLC6A18, SPANXC, SPRY4, STYX, TAB3, TBC1D13, TNR, TRIM55, TUSC2, UGT2B11, USP49, VAV3, WDR75, WNT11, XPO6, XRCC3, ZC3H18, ZCCHC9, ZNF263, ZNF574, ZPBP2

Column: 1471-2164-14-110-S3.xls-Contextual_Gene_Set_TCGA-GBM-C19orf46
Caption: to immune systems, as the 10 most statistically significant annotations are listed in Table **3**  Additional file 3supplementary_data.xls, 3406K  Click here for file
Genes (86): ADGRA1, ADSS1, ATRN, AZU1, BCCIP, BFSP2, CAPN9, CCDC112, CCNF, CDH24, CFDP1, CLDN6, COX18, CSDE1, CSNK1G3, CYB5R2, CYP24A1, CYP2S1, DST, EP400, ERCC6L2, EXO5, FH, FMN2, G0S2, GFRA2, GNAO1, GPN1, GRID2, GUCY2D, HAND1, HCAR2, HEATR6, IL17RE, INKA1, INO80B, JAK1, KCTD6, KHK, KIF26B, LCE2D, LMNB2, LPCAT1, MRPL15, MSL3, PANX1, PCDHGC4, PLPP1, PRODH2, PTK6, PTPMT1, PUS7L, RNF7, RTF2, RTL6, SBK1, SCLY, SCNN1D, SCRN1, SDF2, SLC22A7, SLF1, SMIM14, SNX29, SOX15, SPMIP3, STXBP3, TATDN1, TCF7L2, TMEM131, TMEM217, TNNI1, TP73, TSNAX, TSPYL4, TTC39B, TTLL5, UCK2, USP11, VAC14, WDR89, ZNF281, ZNF438, ZNF502, ZNF607, ZSWIM8

Column: 1471-2164-14-110-S3.xls-Contextual_Gene_Set_TCGA-GBM-TMEM30B
Caption: to immune systems, as the 10 most statistically significant annotations are listed in Table **3**  Additional file 3supplementary_data.xls, 3406K  Click here for file
Genes (86): ABHD2, ABI1, AMHR2, ANXA2, B4GALNT2, BMAL1, BOLA1, C1orf174, C2orf66, CACNB4, CARD18, CATSPER1, CBR1, CCAR1, CCNL2, CEP55, CHERP, CLDN17, CNOT8, COP1, CSNK1E, DCAKD, DEFB132, DHRS2, DNAJB2, DNHD1, DOK1, DPH6, EFHB, EP400, FOXA1, GPSM3, GSTA2, HACD4, HOOK3, IL15RA, IQCK, ISM2, KCND2, KDF1, KIF1C, KIF5B, LRFN1, MAGEC1, MARK3, MAZ, MFN2, MYEOV, NANOS3, NAPG, NCAPH, OR10A7, OR8G5, PDIK1L, PHF21B, PLA1A, PLEKHF1, PLEKHF2, PPARG, PPM1E, PRDM15, RALGAPA2, RCAN3, RHAG, RNF151, RPUSD1, SATB2, SLC39A3, SLC6A18, SNRPN, SNX24, SPAG1, SPANXC, SPINK5, SPTAN1, SUN3, TEDC2, TMEM18, TRIM62, TRMT1, UBE2D2, VMA12, ZFAT, ZFP42, ZMYM2, ZNG1E

Column: 1471-2164-14-110-S3.xls-Contextual_Gene_Set_TCGA-GBM-PKLR
Caption: to immune systems, as the 10 most statistically significant annotations are listed in Table **3**  Additional file 3supplementary_data.xls, 3406K  Click here for file
Genes (82): ABHD2, ACSBG2, AFAP1, ATP6V1G2, B3GALT1, B4GALT7, BPIFB1, BPTF, BRINP2, C8orf34, CBY2, CD200R1, CDC25C, CHERP, COMMD3, CYP1A1, DDC, DIRAS3, DNAJC19, DNHD1, DONSON, ECM1, EPOR, EPYC, EVI2A, FBXO6, FCRL1, GPR149, HOGA1, IL15RA, IL37, IMPDH1, INTS6L, JDP2, KRTAP19-1, LYLDT1, MRFAP1, MRPL20, MTARC2, NBEAL2, NBR1, NFU1, NPFFR2, NR0B2, OR10A7, OR5J2, PAK2, PATZ1, PIERCE1, PIGZ, PMS1, PPP2R3C, PSMC5, PTGER4, RAB11FIP1, RARS1, RASL11A, RNASE7, RNF14, RPRD2, RPS6KL1, RRS1, RUNX2, SGSM2, SIX2, SLC16A9, SLMAP, SMOC1, SPIC, SPINK5, SPTAN1, TLR3, TMEM128, TNRC6A, TRAPPC14, ULBP1, ULBP2, UTP11, XRCC3, ZC3H11A, ZNF155, ZZEF1

Column: 1471-2164-14-110-S3.xls-Contextual_Gene_Set_TCGA-GBM-CD1E
Caption: to immune systems, as the 10 most statistically significant annotations are listed in Table **3**  Additional file 3supplementary_data.xls, 3406K  Click here for file
Genes (81): ARAP3, ASCC1, ATN1, B3GALT4, BCL2L15, BCL7A, BMPR2, C11orf16, C18orf54, CARD19, CEP20, CERS2, CFAP68, CHMP5, CLCN7, COL4A5, CPLX4, CPSF3, CTR9, DAPL1, DENND4B, E2F8, EXOC7, F3, FAF2, FBXL16, FBXL8, FTMT, FXYD1, GH2, GLYR1, HSD17B14, INO80, JAKMIP2, JAM2, KAT7, KDELR2, KIF23, KRTAP13-4, LGI4, LMOD2, MAGEA8, MAML3, MAP4K5, MEP1B, NDUFA2, NPFFR1, OR7E24, OTOP2, OXER1, PHF20L1, PRR15L, PRRT2, PSMA1, PSMC5, PUM2, RAB32, RGS9, RUFY3, SDCBP2, SFSWAP, SGSM2, SLC35D1, SMARCA4, SPRR1A, SSC4D, TESMIN, TJP2, TM4SF19, TMEM184C, TMPRSS4, TOMM20L, TRIM6, TRIP12, TRPM1, TRPV6, TSEN15, UGT2B10, WNT11, ZNF343, ZNF81

Column: 1471-2164-14-110-S3.xls-Contextual_Gene_Set_TCGA-GBM-SERPINA6
Caption: to immune systems, as the 10 most statistically significant annotations are listed in Table **3**  Additional file 3supplementary_data.xls, 3406K  Click here for file
Genes (83): AADAC, ADPGK, ANKRD35, ARHGAP21, ARHGEF2, ATP13A4, B3GALT6, BPIFA3, C18orf54, CATSPERG, CELA2A, CFAP157, CORO1B, COX6B1, CPS1, CXXC5, DCLRE1C, DCTN6, DHX58, DNA2, EPS8L2, FAM117B, FAM9C, FCN2, FKBP11, FOXJ3, GALR2, GAMT, GIMAP8, GJD4, GPN1, GPR173, GPX2, JDP2, JMJD1C, KAT7, KCNN2, KCTD20, KGD4, KLRG2, KPNA2, KRT80, LCE1D, LHFPL3, LONP1, MAP3K15, MAZ, MGAM, MORC1, MPG, MRPS5, MYH14, MYH3, ORC5, PADI1, PARD3, PDCD6, PKHD1L1, PLAAT3, PLAC1, PMEL, POLB, PON3, PRLHR, PTPMT1, RNLS, SEC11C, SERPINA6, SF1, SLC2A5, SMG1, SPR, SPSB3, TBC1D8, TMEM101, TMPRSS5, TPT1, TSPYL4, TTN, TUBB8, UST, ZNF607, ZNF784
